Gene lists read by software from the paper's tables and supplementary files (Rummagene). Names were converted to human gene symbols, whatever the organism studied; row order is not kept.

Genes (6): TCEAL1, MDM2, PMAIP1, GAPDH, ACTB, BBC3
Column: cells-08-00794.nxml--qPCR_Primer

Paper: PMC6721634
